Paper: PMC2828505 (part 2 of 2)
Gene lists read by software from the paper's tables and supplementary files (Rummagene). Names were converted to human gene symbols, whatever the organism studied; row order is not kept.

Column: NIHMS170210-supplement-4.xls-Table_S5-Unnamed_7
Caption: 20 kb, which we call islet-selective COREs (Clusters of Open Regulatory Elements) (Fig. 3c, **Supplementary Table 5**)
Genes (1823): PSTPIP2 TTC8 ZNF706 FBXL17 SLC16A7 SIM1 CLSTN2 STAP1 ARL15 RNF20 PACC1 HDAC2 IPO5 C2CD4B TRH DLG2 SORBS3 C1D ZDHHC2 PLD1 BHLHE22 TRPM3 SRP19 SEMA3C DISP1 PPP2R2D DMRTA1 DLX6 RTRAF MYOT CNTNAP2 KRTAP21-2 PI15 ARHGAP19 SSX2IP ABLIM2 SPSB4 GRID2 KLHL5 GSTO1 ENC1 ELAVL4 MAGI1 NMUR2 SLC5A7 PCDH18 A4GNT IQCB1 LIPJ ZDHHC21 SRSF8 CDKN1B SH2D4A MAPK10 GPR180 PIK3R1 SPRYD7 PAQR3 NOC3L FCHO2 LIPF TENT2 TSLP KCNK1 RB1 FHDC1 ADGRB3 AMIGO2 HACE1 SRPK2 ENPP6 LDB2 CDH7 TPP2 TECTA ETAA1 GDA MON2 ZNF703 PHF2 RBP2 VILL ATR BRCA2 RASGRF2 YAE1 DCLK1 MEIS2 FSCB MTCL1 ARRDC3 NSUN7 PPP2R1B ZNF236 PACRG WWC1 TMEM177 TUBA1C FOXO1 GRIP1 RFT1 SLC35F4 ATXN3 OCLN PDS5A OSR2 RNF125 DCBLD2 COL19A1 ZNF572 FEZ1 GARIN6 EXD2 UPF3A BMP5 PRSS23 CLCA2 WDR7 CDS1 HCRTR2 ETNK1 UBA5 ACVR1 KLLN SREK1IP1 ING3 TG TMEM26 MPLKIP BDH1 USP25 CYYR1 MTHFD1 SCML4 ENY2 SLCO1C1 RDX WNT7B PDE3B CDH11 ADRA2A RAP1B COMMD6 ARMH4 PPP1R3A FOXP2 NUDT16 STRIP1 IGF1R IBTK SPP1 SLC25A52 ENAM GPC5 GIN1 ADAMTSL1 SETBP1 USH2A CNOT2 IKZF2 CBY2 CRHR2 TMOD2 PPID ACO1 C17orf78 SCRG1 CBLN2 ESCO1 PIK3C2G C6 GRIN3A KCNMB2 EFNA5 ARRDC4 RPS27A PLK4 PRPF39 EBF1 LRGUK SPATA16 DNAJC3 SLC15A4 ZNF462 MED30 AKR1E2 C6orf118 CCDC122 SLC35A5 PTPRG AEBP2 IMMP2L DKK2 PDP1 UBR1 LRRTM2 ASXL3 HERC6 STK24 IER3IP1 RFPL3 CDK13 DSCC1 RPL6 DNAH11 NIT2 PRIMA1 SPATA18 ZEB2 VAX1 CTNNA3 SIL1 RGCC FAM222A GNAO1 TEX35 ZFP42 MYCT1 FLRT3 ARHGEF3 SOX5 ABCG2 KLHL14 MRPS18C TMEM60 TMPRSS11E TRPC3 PLPP3 RBPJ PCDH7 B3GALNT1 KCNC2 CLDN22 CEP57L1 COMMD8 GALNT7 MYO6 ITGBL1 NRSN1 DBX2 TMX3 NUP58 GRIK2 DMXL1 AKAP11 PDE3A ALCAM NIPSNAP3B VRK1 THSD7A PGD SPOCK3 DCUN1D1 DGKH RNF111 NFIA WDFY2 HDAC9 ABCA4 RAB2A PRICKLE2 TARP CYRIA ACSL6 HS6ST3 UBE2U UNC79 GC SRGAP1 ISL1 UBE2K DCDC1 HMG20A EPGN ZSCAN2 DYNC1H1 CAPRIN2 POFUT3 DPH6 TRMT5 COL8A1 CBLB CCDC198 PROS1 TAS2R19 EIF3H PLOD2 DPY19L1 NUDT7 SLC4A4 WDR19 ARHGAP12 SYNCRIP CABLES1 CPEB2 IMPG1 FAR2 MYO5B FLI1 DNASE2B SESN1 TMC1 CCNG2 SYNJ2BP NEBL ADAD1 MLF1 PHOX2B RARB GTF2B SLMAP ESR2 SRSF11 CCL2 ALKAL1 C21orf91 FAM110B LARP1B STARD13 CYLC2 GNA14 ASAH2B ESD PCLAF OSGIN2 SARAF UBLCP1 EPB41L2 TRUB1 GCNT4 GXYLT2 QKI GAL TAS2R1 BANK1 POU6F2 NKAIN3 SELENON ZFAT BCL9 RORB CCT2 DDI1 ODF1 SPATA13 APIP BCL2 RP9 SLC35G2 FEZF2 CAMK4 EIF2S1 BARD1 ZFAND4 SCCPDH C9orf85 PCDH10 MMRN2 LARP4B SERTAD4 FER OXGR1 SEZ6L AKNAD1 SLCO3A1 CACNA2D1 C3orf70 ZIC5 ATP2C1 ZBTB10 H2AC1 SLC14A2 API5 GABRR3 CENPC CD47 SLITRK6 LOX OVCH1 PTH TSC22D2 AK5 NEGR1 LPAR6 MCM4 CD59 PHLDB2 UQCRFS1 GFI1 TBC1D5 PTAR1 TMPO MARK1 DHFR2 TPBG ATF2 GLI3 EPM2A ZPLD1 EIF4E3 ROBO2 SLC7A11 TNFRSF11A ARHGAP21 ARID4A KCNV2 RAPGEF6 PCLO DIO3 FOXB2 POLR3B QPCT GSDME SLC10A5 CSNK1A1L BDKRB2 LRRC4C SOX9 FGF2 ARL6 MMRN1 RUSC2 DMTF1 CDH20 SLC12A1 SPEF2 GRAMD1C BST1 NOL11 PTDSS1 FOXQ1 MAP2K6 TPT1 RAP1GDS1 KLF9 FOXP1 FAT4 KAT6B POU5F2 TTC21B SAMSN1 HGF MYH14 PIGL PPP1R2 SCEL CHST1 GSX2 ZNF280D SLC1A1 ZC3H12C TDP2 GALNT5 ACMSD SGCD FHIP2A RTKN2 ITGA2 SBSPON SOCS4 CPA6 GPHN PRSS35 ENOX1 GLIPR1L2 HPGD EPAS1 HCN4 BAMBI CCDC54 FRMD3 FLT1 GOLIM4 NCK1 ARAP2 NSMCE4A SGMS2 PRELID2 MCTP1 STAU2 DTNA MSRB3 SELENOT TMEM108 ABCD3 STPG2 NKX3-2 NOL8 GOLM1 GTF2F2 AK3 CAMK2D NOCT SIX3 PRKCI TSPYL5 GRIA1 ST8SIA3 GYPE HELT PTGER3 CYP2J2 SEH1L TACSTD2 TECRL WDR17 ASIC5 FGF10 AXIN2 GOLGA6B FGFBP3 SLC6A15 RPS6 KIAA0825 LIX1 CCNA1 HORMAD2 MEX3C PCDH20 THAP2 ERP44 RANBP2 BMPER SKAP2 RNF150 HSD17B12 TINAG FAM204A MFSD1 HNRNPA0 LRATD2 SUDS3 PIGK ARHGDIB RPE RCHY1 STON2 FEM1C FOXN3 TMX1 LINGO2 MANEA LRRC32 PLEKHH2 MAD2L1 EMX2 KCNMB3 MINAR1 WIF1 PTPN13 PLS1 POLQ TNFAIP8 PAFAH1B1 INSL6 PRKACB PHACTR3 MDFIC KLHL7 MAST4 EXTL3 ROBO1 STX2 SCAMP1 ARF6 ZNF608 SNAPC3 YKT6 SNX24 CCNB1 MON1B AVPR1A IL22RA2 COL22A1 C11orf58 COX7C GNAT3 MAP3K7 ARFGEF1 VPS13C ADCY5 SOBP MECOM SHOC2 ELAVL2 HMGB1 CEP78 PARM1 FOXK1 SLC25A26 PAXBP1 GLIPR1 SH3BGRL2 KCNB2 MVB12B KLHL42 POU2AF1 CDH6 TARDBP IRS2 NFATC1 RTN4 FOXO3 LMNTD1 PPP1R17 GTF2E1 SOWAHB SOD3 KLHL6 RAVER2 RRM2B PTPN21 YARS2 SATB1 C18orf32 SUSD1 SEMA3D NOD1 RRP15 LRRK2 RBL2 CYP2U1 EMB TIGD2 UNC80 ADCY2 CCDC102B MCUB ESRRG MTDH INTS13 ZNF585A GASK1B CEP57 LARP6 FAM174B TRAM1 TMEM154 DIRAS2 TLR5 IFT74 PLXNC1 GNPTAB PAX3 CFAP20DC EAF2 CPB2 KCNK9 TM4SF4 DNAJB14 HEPHL1 RAP2A RPAP2 PPA2 FBXL14 PDZRN4 KCTD12 ALB TPRG1 CD164 C11orf65 FZD1 KLHL25 GRIA2 SLC39A10 AGR3 CLVS1 ZNF483 ST18 NELL2 PON1 ARHGAP31 RASEF SAMD4A DMRTA2 SRBD1 GRM8 CALCR EPB41L4A NAP1L5 GRAMD2B RCN2 CYP39A1 ANGPTL1 RPE65 BNC1 TBXT KIF2B GFRA1 TSHR PANK1 KATNAL2 HMGN1 NUFIP1 SCOC KCNH8 LAMA2 DDX60L ELAC2 GPR151 GDAP1 TRMT13 ADAMTS8 CD44 ADAMTS5 DCTD CORIN CA12 IFNG TAFA1 GHSR INTS7 HPS3 BTLA ANXA3 TERF1 COL5A2 NRIP1 SMIM21 INTS12 RNF7 RPF1 SLC38A1 TM7SF3 TMTC3 OMG RGMB KIAA0319L VRK2 ZC2HC1A KL KCNV1 IMPG2 HSD17B3 CCDC59 MAP3K5 GABRG1 TTC27 MARCKS PDCL2 APBB1IP MGST2 RETNLB MMP7 RPL5 ARMC2 BMPR1B FARP1 TTR CAAP1 GPR37 RIT2 FAXC PEX5L ZDHHC17 CD180 ZC3H11D HSF2 PYROXD1 GPHRA PHAF1 KCTD4 FRMD6 LRRTM3 NGF IL3 SEMA3A SLC30A8 MYO16 SYNPR GTF3C4 PRMT6 FGD4 BRAP GOLGA8G SYT1 SMC2 DSC1 NSA2 TLR3 KLHL1 ATOH1 YIPF7 FGGY CMAS CBR4 NR5A2 CGNL1 CIBAR1 SLIRP ASTN1 RPL10L FAM227B FNIP1 VCAN ABCD2 SLC10A2 CEBPD ARHGAP42 CTSL SLITRK1 BLNK KHDRBS3 ANXA10 RFC3 DCT ANKRD44 STMN2 ACADL GOSR1 RTN1 GJA3 RAB12 DHRS7 REXO2 CNMD TRIM37 AGTR1 CXCL8 CXXC4 ICA1 CYB561 PLSCR2 NR2F2 CEP44 ZNF397 CRYBG3 NSUN2 AIPL1 RALYL GPR45 SEMA6A CHURC1 MMUT RGS6 WDR41 FUT9 FAT3 SLC17A6 ACAD11 GRM3 SRL SNCA BCAR3 RIPK2 PTBP3 NUAK1 MRPS33 KCNMB4 STK33 ITGB3BP ZFAND5 PROX2 RASSF10 ZNF141 ATL1 KAT7 TRAPPC13 SCN8A DTWD2 BMAL2 GARIN2 CYP7A1 SNX13 NFIL3 AKAP13 ZNF227 RASGRP1 ELAC1 PNLIPRP3 TMEM167A TSLIG3B ETS1 ZMYM5 RWDD2B PTGR3 CDNF TMTC2 CEP85L CLVS2 SOCS6 CUL2 BUD13 OPN4 CADM2 SASH1 TPD52L3 PTCH1 TFAP2D GBE1 SLC10A4 CMTM7 RBM12B ELOVL4 XPO1 BCL11A PELO PDGFD CDRT15 TNS1 TBX19 SPAG16 SETDB2 GLRX MTUS2 NYAP2 CCDC70 CMYA5 OC90 INPP4A CHRM2 TMEM161B HFM1 ASCC3 NDUFAF7 KCNJ11 CSTA RAB11A RGS5 ST8SIA4 MGP NSG2 GUCY1B1 SEC16B CYP1B1 CHDH GPR141 CD53 PSMD11 RGS7BP ZMAT3 FAM174A LMO2 CD36 VGLL3 C6orf58 ZMYM4 MSR1 IL20RA CSRP2 EFCAB11 ADO PPP1R9A RAPGEF4 MGARP RPS23 ALMS1 MB21D2 RPL21 CCDC7 LMO7 OXCT1 NPAT MANBA BCL2L10 FPGT CXADR NDFIP2 ALPK2 OR4K1 APPL2 LMCD1 NAA35 NDST4 PHTF1 CPB1 DSCAM GLO1 CENPP FGB TRIO MSRA B3GALT1 COMMD3 PRPS1L1 GUCY1A1 WAC PDE7B DBX1 DDX10 FOXE1 CNNM1 SLC38A9 RAI1 AEN PAX6 FIG4 PPP1CB WDFY3 CRYGS SYNE1 GABRA5 SIPA1L1 ST3GAL1 TMEM126B NOL4 COL9A1 PNPLA8 TMEM64 RWDD4 CHEK2 IRX6 SYN3 MBP MIER1 SUCLG1 LRRCC1 C1orf115 USP45 NSUN6 TMEM44 SAXO2 CCDC85A PRDM13 ASAH1 LMO4 RGS20 CPD STT3B PCSK5 OTOL1 CCNB2 PCNX4 RIMS1 GRXCR1 C4orf33 RFX3 OSBPL11 DYNLRB2 BIRC3 FAM135B COL4A1 ALOX5AP TICAM2 GPR52 DLEU7 GJA1 ZMIZ1 GPR156 SEMA3E GTF2E2 HECTD2 SYNPO2 FAM81B PLSCR4 PRTFDC1 PDCD4 PAPSS2 ALPP MAFB GPALPP1 ANK3 GPATCH2 LGI1 NABP1 MYCBP2 RGMA NSRP1 PLPP1 HES1 DPP4 NAA50 ZNF385D KCNN2 TIFA ATP1B1 VAMP3 RASGEF1C POLL GRIK4 MBD5 SIAH1 LEPROTL1 TAGLN3 PNMA2 GDI2 CKB DNM1L SPATA7 NRG1 ZFP36L1 THAP6 ERBB4 MCPH1 COXFA4 SLC8A1 KIF21A NPBWR1 AGK DNAJC10 GPR150 PRR5 CYP2R1 SYT14 TRPC4 TNFSF11 DNAJC24 WBP4 LRIG3 KIAA1549L TSPAN13 UBE2D3 BLID RERGL CDH18 MAB21L2 BMAL1 RYR3 SHROOM3 DACH1 BACE2 CDH2 GORAB ID4 UGCG SLC7A2 PTPRZ1 PPP1R12A ZNF831 SPATA4 ACSBG2 CER1 CACNA2D3 NGLY1 CYP26C1 IL12A CD96 DLG5 FBXO16 DENND3 KBTBD3 CLCN3 PAFAH1B2 SREK1 TLL1 IRS1 TEX55 CHD2 ETV1 NKX6-1 MOGAT2 ADGRL2 ARSJ IGSF5 FSTL5 ZEB1 TOMM20L DSEL SLC25A24 CNTN6 GOLGA4 SPATA19 TET2 ANKRD50 RBPMS TNRC6A HSPB3 C5orf15 GPM6A CYB5D2 GSKIP TBL1XR1 ADRA1A MANSC1 PGM2 CENPE RELCH TRHDE ITGB8 KIF2A CYSTM1 RELL1 LTV1 SAXO1 ATP10A DHRS12 SI CDH19 METTL21A SLIT2 CDC42EP3 GAD2 OSR1 ATRNL1 GLIS3 GNAI1 ACP3 BTG1 EYS FLRT2 LATS2 FEM1A WDR89 RIMS2 PDCD6IP EIF4EBP3 TBC1D23 SPINK2 GJB7 CAST PNPT1 SUV39H2 NEXN OCIAD1 AP3B1 MYOCD MAGI2 KICS2 PIK3C3 SOX21 PDGFC CD160 SHQ1 GPR65 KLF4 AP5M1 FKBP4 ADCY8 PDGFRL GUCA2B CCDC150 AKT3 LCOR MRPL39 NGB ZP4 TTK LPAR3 CPM MLIP SMC4 NDST3 HTR1B PRDM14 SLC6A20 ARSK SMC5 MRPS31 CREB3L1 GAREM1 ZBTB26 FH CALML4 UGGT2 F3 BTBD3 MRGPRX3 SMIM15 UGT8 DPP10 LSAMP ERICH3 CMPK2 C12orf42 SLC25A13 CCNI2 BTF3 CCDC42 TASOR ATAD2B POU4F2 CFAP221 ADGRL3 SMNDC1 FAM76B ZNF678 OTUD6B PLAC8 TMEM100 JAKMIP3 USP38 GRAMD2A NMRK1 ZFHX3 B3GLCT DIAPH3 STOX2 PNRC1 NBEA ALDH8A1 GUCY2C COX11 PLSCR5 PTPRD SPTB PLPPR5 GTF3C3 DCLK2 KCNMA1 NDUFA12 PDE9A EPHA6 COL21A1 CDIN1 MANF TESC NMBR MTREX THOC1 DCK OR1D5 NIBAN1 PLK2 FNDC3A EFNB2 ABRA C1QTNF7 TMEM236 ZBTB7C RAD23B RAPH1 HPF1 HTR1F GRM1 DNAJC1 ANXA1 HACD4 CHODL ADAM29 NAV3 PRDM9 CLMN MYO18B EPHA7 INA PLA2G4A DNAJC13 NUDT4 PCDH9 TNFRSF11B FOXB1 COL28A1 POC5 POU4F3 COX6C DIP2C TMEM260 SNX19 OSBPL10 SLITRK5 KATNAL1 EED TMEM200A SERPINA10 GPR149 SKP2 KIF5B BHLHE41 EDARADD GRM4 MAPRE2 VLDLR INTS10 PARD3 ARL14 NME9 VGLL2 SCIN NFE2L3 PHYHIPL PARP9 APOL3 BRINP3 COL14A1 DYRK2 ADAMTS1 ZIM2 CCDC39 PDE1A ATP5PO ARHGAP24 NEIL3 SLC7A1 C1orf53 SATB2 ANGPTL3 SPCS3 F11 EPHA3 FANCC PDE4D CCDC171 CA8 CCNC DUSP19 GREM2 TDRD1 INHBA CASD1 CUBN EDN3 UBE2E2 RNLS COL1A2 TRMT10C CSRNP3 DMAC1 ADRB1 IL33 USH1C KLHL8 ATG10 PRKCE MTERF1 TAF2 WASF3 MYF6 MTNR1B CDK8 CEMIP2 LRRTM1 SERPINB5 FKTN HMHB1 NRP2 RGS18 TENT5A C8A UFM1 BFSP1 TMED7 ALX1 TENM2 TXNL1 FRG1 METTL4 SCN2A CHD7 FEZF1 L1TD1 PSMD6 GLIPR2 P2RY1 HS3ST3A1 MZT1 GRID1 RGS1 HMGN3 NPNT SCAF11 DAPK1 CNGB3 TMEM171 PJA2 LRRTM4 SPON1 PID1 HMGB2 STARD6 RAB32 PTN SNX4 KLHDC1 H2AZ1 LETM2 INVS TWIST1 NUDT12 SEMA6D COLGALT2 LRRIQ3 SMARCAL1 INTU ALG5 DEUP1 ACTBL2 RND3 KCNA4 MAB21L1 LAMP5 GSE1 NUP37 OTULINL DDX60 ZSCAN20 ACTL7B TMED5 KIF16B IRF2BPL DSG4 AGMO CYSLTR2 GPR135 SPRY4 TMEM106B COX18 ATF1 DYNC1I1 RPS6KA5 MYPN CHRFAM7A EEFSEC ADM PPEF2 PELI2 ARHGEF7 RCN1 TEX10 FGF14 TWSG1 AZI2 CNGA1 SYT10 TTC12 C2CD4A BNC2 TYRP1 ZNF536 JADE1 ABCC9 TCF21 BLZF1 IFI44L PGRMC2 BARX2 SNX7 TACC1 TLE1 GUCY1A2 PGM3 TRPC6 ASB14 LYZL1 SLC35E3 OR8G5 SSR3 LRATD1 DUSP5 PNRC2 MRPL1 LAPTM4B PLAAT1 GLCCI1 TRPM6 RAMAC IGSF11 NEUROD1 KIAA1614 ARL6IP5 SPATA12 NOAZFP LMX1A RPA3 HEBP2 HEMK2 VPS37A TBC1D32 HHIPL2 SERP2 CEP76 DCSTAMP NID1 PALM2AKAP2 BCL2L11 BACH1 CRIM1 PKN2 SETMAR GSTCD SALL1 ARMS2 DST ATP5MC2 ONECUT1 OSTM1 TRAK1 PALLD GPR12 TMED3 GALNT17 GKAP1 FANCF AIMP1 TTLL7 DPH5 DACT1 DNAJB4 CPEB3 MACIR PLPPR4 METAP2 HOOK1 GPR176 PAM NDNF DNAJC12 MBNL2 SPRY2 NXT1 SLC30A10 SLC30A5 AUH MIPEP SRP9 IYD FRK IPMK SACK1B REEP3 NAALADL2 CCNG1 ACVR2A RBX1 CHGA GREM1 GLRA3 ATAD1 CETN3 MLNR TMEM98 VIM STYX FABP7 CAVIN3 ARK2C ALX4 TNS3 TBC1D4 OPRM1 SEC24D CCER1 SLC12A2 POLK KCTD8 CACYBP PEG10 CDK14 RIPPLY2 HIF1A PPARGC1A TBX15 SCG2 IL5RA CPQ DEPDC1B POLR1D TSSK1B SLC28A3 PIK3AP1 C1QTNF9 YJU2B ATP6V1D C1orf52 BLTP3B COX16 FNBP1L TENT5C SLC10A6 CDC7 DNAJC15 LRRC66 ZBTB18 TLR2 TEK SH3GL2 GPR6 MYO3B STIM2 PWP1 ALKBH8 SENP8 OR13F1 LYPD1 L2HGDH SSTR2 PSMD12 SAMD13 SORL1 METTL24 OSTN GJD4 CSMD3 FHIT NCAPG2 TMEM74 GPAM DGKB ASB3 KITLG LIG4 MAP10 AP1S3 KBTBD8 KYNU WNK1 GPATCH11 CHRM3 ASTE1 TCF12 EOMES STK10 CLK3 UBE2W SGCZ NAF1 H4C16 KIZ CFAP300 PPP1R3C NEK1 ZNF800 SCGN GHITM DAP ABTB3 XPNPEP1 SPINK1 STXBP5 ZBED3 CACNA1C TMEM41A MRAP2 KCNJ8 STBD1 PCSK1 MAPKBP1 SEC31A RIMKLA USO1 CCDC6 CHRAC1 B3GAT2 AUTS2 PLEKHS1 MYO3A MAP1B DPP6 PRKG1 DIPK2A RAB15 ZNF365 ADAMTS6 NSMAF CFAP95 PABPC4L CDX2 TMCO5A AGBL4 FZD10 SOX6 POGLUT2 SLCO4C1 GALNTL5 NR4A2 NECTIN3 COPS2 NR4A3 TYW2 EIPR1 SAV1 NANOS1 PLCZ1 JUN KCNT2 CHST10 GAP43 SDHAF4 MAN2A1 TRPS1 OR2K2 C14orf39 IL17D GPRIN3 KCNH5 MND1 FHL5 KCNE4 GBP3 CDH12 ASPN MINDY2 MGST1 PLCXD3 HEATR4 MMP17 MEF2A PDS5B DSG2 TRPC1 SLC39A8 RPS3A ACTC1 SLC28A1 DPYD TSPAN5 MSX1 PCCB MAF TXNRD1 TDRD6 LYSMD4 SPTSSB HS2ST1 PXDNL SVIP PAX1 CTXN3 CDK15 LHFPL2 GPR25 NCAM2 SPX DPF1 MKKS MSANTD4 KLF5 CNTN3 HNRNPD MCTP2 KIF13B MPDZ BEND4 DPYSL3 FRY DUSP16 CREBL2 DOP1A METTL13 TWF1 JAZF1 NRP1 OTX2 TCF7L2

Column: NIHMS170210-supplement-2.xls-Table_S2-Unnamed_1
Caption: identified 340 RefSeq genes with islet-selective open chromatin in the TSS or gene body (**Supplementary Table 2**)
Genes (327): LRATD1 LURAP1L DGKB RBM46 EBF3 BORCS7 KLHL1 GDAP1 GFRA1 KCNMA1 SLC5A1 FREM2 ASIC5 KCNJ8 CEP15 SEPTIN12 BMP5 NEUROD1 GRIK2 SNAP91 SLC5A4 RFLNA G6PC2 EDA FOXC1 PCDH17 ATF7IP GNAI1 OR2B11 ROR1 FAM135B FNDC9 STK32A STOX2 MYO3A PDX1 NYAP2 TMEM179 ERP27 SOX6 FBXW7 B3GALT5 SLC18A2 INPP4B ABHD10 TMEM132B SERPINI2 GPR27 PCDHB7 SYT14 SLC7A2 MCTP2 IRS2 OPCML SULT4A1 CPE ST18 GRIA2 ANO5 CFAP92 KCTD6 AGBL4 BARX2 FGF14 PSKH2 CADPS P2RX2 NOL4 PCLO FAM135A GABRB3 FOXD1 ROBO2 CACNA1H FCRL6 FOXD3 PCDHB8 MAP2 PBOV1 SIM1 ITPRID1 AMER3 CDK5R2 KRT33A ELAVL4 CLCA4 A1CF HSPB3 CNTN4 ACVR1C UGT8 PGCKA1 KBTBD7 NEGR1 TAFA4 ABCC8 RNF180 MAB21L2 GRXCR1 HOPX SLC16A12 TSPYL5 NALCN ZNF793 BANK1 MBOAT4 MINAR1 STXBP5L OR14I1 FAT3 TRPM3 KCNB2 FYB2 CERKL GRIA4 GLP1R ENAM CDC50B ZNF454 NRDE2 EML5 MEPE TCERG1L RALYL ASPA LRRC3B SLC17A6 NRXN1 RIMKLA GABRG2 ZNF540 NECAB2 NECTIN3 NBEA PIK3C2G GUCY1A2 LIMCH1 DZIP3 LRRC66 ESRRG MAP9 SLC6A13 GABRA5 GPRIN3 FBLIM1 ST6GALNAC5 SLC35F4 PCP4 RBMXL2 LRIG3 PAPPA2 NKX6-1 C2CD5 TSC22D1 RIMS2 FMN1 UBE2U EPHA3 ADAMTS5 MAF PDK4 ELP4 ZPLD1 ATRNL1 MAP10 POU1F1 CFAP107 CLCA1 MS4A8 ASB11 ZMYM2 FGF20 PAM DCX PCDH20 SPINK1 PDE5A ZBTB7C UNC5D ANKS1B HS6ST3 COX7B2 GBA3 LMX1A MAGI2 ADAMTS2 KCTD8 USH2A OMA1 PELI2 TMEM132D MYH10 RPE65 NTN1 HOOK1 PRLHR PDZRN3 STX19 CADM1 SCGB2A1 LRRTM3 NR3C2 RGS4 ABCC9 TMPRSS15 SATB1 VN1R1 TRIM48 THOC7 RNF186 CNTN3 CACNA2D1 MAML3 DACH1 CDH19 A1BG AK9 NCAM1 CTNNA3 TMEM63C ZSCAN18 LRRC19 NSG1 SLCO1A2 ZNF585B CACNB2 RORB GUCY1B1 PCDHAC1 MMP16 IGSF11 FOXP2 VRTN SGCZ NECAB1 ARL13B CNTN1 GAD2 PCDHAC2 DSCAM SPATA7 MYOCD KL ZNF577 NHLH2 DCLK1 PANX3 MUC16 PCDHGA9 ZNF85 SLC30A8 SCG2 PGR TNNI3K IFI27L2 KLRC1 PSMD6 KCNK10 ISL1 PCDHA5 GABRA1 CADM2 RASEF C2CD4A VLDLR MEIS2 CEP290 RIMBP2 MEIS3 JAKMIP2 GPR135 CCDC172 ZNF254 RNF150 KCNK16 TMEM196 NMNAT3 ZNF223 CAPS2 LIG4 ABHD13 TMEM61 ZNF682 HMGCLL1 RTN1 OR8U8 SDK1 BEND5 ASXL3 IMMP1L IAPP PCDHGB5 ASB5 MEP1B SYT4 CHODL MTUS2 DIRAS2 PAX6 MITF PRKACB GPM6A DYNC2H1 SGCB TSHZ3 FBXL17 SPTB GUCY1A1 TTC8 FAM110C RGS17 PLAA MAPK10 TDO2 PRUNE2 ACP3 ST8SIA3 LSAMP CCDC198 OR2H1 SLC5A8 PDE4D C9orf57 OTOL1 OXGR1 RAB3C RFX6

Column: NIHMS170210-supplement-5.xls-Table_S7-Unnamed_4
Caption: broad distances at loci encoding critical regulators of pancreas development and function (Fig. 3g, **Supplementary Table 7**)
Genes (564): ROBO2 PLSCR1 URI1 HOPX DNAJB7 RECQL SH3BGRL2 GPR135 DDX60 CACNA2D1 RBM26 PIK3R4 KBTBD3 TTLL7 MAN2A1 SYT4 CASD1 ALG5 RLIG1 ANKRD50 RBM7 CDKN2B APH1B NELL2 PCSK1 STRAP SENP8 IRS2 SGMS2 TNPO1 GTF2A2 PHF14 SUCLG2 MAP2 PLRG1 PTBP2 FNDC3A SAAL1 ABCC9 ERCC5 PIP4P2 CLHC1 TSPAN2 DOP1A RBM27 GPR180 ALG9 CEP290 PTPN13 TMEM196 GPRIN3 RFX6 TEX9 PIGN RNF150 KATNAL1 CEP57L1 SHOC2 PPP2R1B GPR137B ITM2B RCAN2 CAB39L VPS13C TJP1 SLC9B2 COL3A1 KLF9 EPHA6 FZD3 ZNF438 HDGFL3 BNIP2 GNPDA2 POSTN SELENOK EXOC5 CEP15 AGR2 SLC71A1 TMEM156 PLOD2 ELF2 SIM1 LXN LYSMD2 SAP30 SUPT20H PAPPA2 GUCY1A1 CACNA1D RTN1 STT3B CCDC112 PHTF2 SATB1 TTR STX19 CHMP2B SORBS2 SASS6 DCAF5 ARHGEF12 MSANTD4 MINPP1 TMCC1 HSPA14 PRKACB FOXP2 RGS4 PPM1K TMEM106B ZNF654 STBD1 CWC27 RUVBL1 DNAI3 USP25 DCP1B LRIG3 NAA30 ZC3H11D ACVR1C L3HYPDH SLC4A7 CIBAR1 HLTF INHBA SIPA1L2 VAV3 TMTC3 WDHD1 TGDS B3GALT5 ING2 TCP11L2 TFG ATP13A3 ZNF608 CCT8 KCNJ8 FRY CDK14 EYS CXXC4 ABCD3 ADCY2 HIVEP3 CENPC DYRK2 FIG4 PCDH20 KDM4D SETD7 SPATA17 CCNC PLCB4 BTG3 SNX2 AHR C2CD4A CCDC91 KIAA0408 SGCB LURAP1L GOLT1B PRUNE2 GPATCH2 CGGBP1 SYBU HCN1 SYT16 UBL3 XPNPEP3 RAP2A HECTD2 TMPRSS15 FIP1L1 CHURC1 PDE4D MANBA SNCA ZNF644 MTCL3 DENND4C DICER1 USPL1 IRAK4 DNAJC13 TMIGD1 NRIP1 TNKS DCUN1D4 PPM1A XPA ST3GAL6 GRIA2 PTEN RAB3IP BDH2 MTMR7 ABHD13 MYO1B MAPK6 DSG2 KTN1 SGCE PEMT TDRD3 A1CF POU1F1 GULP1 ME1 FGFR1OP2 KIAA0825 EDEM3 TRAM1L1 PDE6C WBP11 ELMO1 USH2A ART4 ACTR10 RAB33B DNAJC24 BZW2 DHRS12 WASHC3 HCFC2 PHACTR2 ROR1 TMTC2 NAALAD2 ITGB1 GFM1 BBS12 PPM1L PDX1 GCK REEP3 PUS7L SCG3 SYDE2 STEAP2 TMEM65 IL7 CPD TRIM23 SLC7A2 NDUFAF2 CD160 PLCL2 MAML3 NRP1 ERO1B ANXA10 SCG2 NEXN CD36 EMC2 MBOAT4 TENT5A CIP2A CHIC2 LRBA PSMA1 C2orf69 DNTTIP2 VPS13B ATRNL1 IRX5 RELCH CNOT2 SLC8A1 FAM174B PHF20L1 GALNT3 SCN3A CBLB FGGY TSLIG3B TNFSF13B ABHD10 KPNA1 NEBL ENOX1 MTF2 FRA10AC1 CDNF DCBLD2 GJD2 LNX1 PDCD4 LCOR UBE3D AASDHPPT JKAMP GPX2 GCLM SLC4A10 GNAI1 ZNF592 AIMP1 RORB SMAD4 FGF12 SESN1 ITGA1 DHX36 GLRA1 CLN5 ZDHHC2 CD200 DYNC2H1 SREK1IP1 CWC15 MAP3K7CL MANSC1 VPS50 CCDC172 PGM3 PCLO FBXL5 LRRC66 CAPS2 KLKB1 NLGN1 LIPJ PAX6 INTS13 B4GALT6 CCNH ANKS1B UGT8 B4GALT4 WDR20 DERA CNTN5 PDZK1 GTF2A1 MRPS35 ENPP2 SLC30A8 CHODL MAPK10 RAB8B NFYB HS6ST3 RARRES1 EPC1 ZC2HC1A ANXA1 DSG1 IMMP1L SLC18A2 PHLDB2 CNOT7 PDK4 C11orf71 RWDD2A YIPF5 LCA5 TBC1D15 MED9 PJA2 PLEKHG3 NPHP3 PLCXD3 EXOSC8 KLF12 ELAVL4 SREK1 SH3RF1 ETNK1 IGSF11 CC2D2A C2CD5 SPTB KPNA4 FOXO1 FAM120A DZIP3 BIVM CUL5 LDHB C12orf60 PPP4R4 NECAB1 MEIS1 KCNB2 SMNDC1 FAM120AOS PDE8A DMRTA1 ANKRD13C PDE3A RASD1 LIG4 AMBN DSG4 CCNI NUDT12 PKIB TLCD5 GUF1 TSPAN13 RELL1 BCKDHB PCNX2 NDFIP1 SOX6 HGF TBC1D4 MMRN1 HMGCLL1 PGR SLC36A4 UBA5 SDK1 SMIM14 UBE3A PGAP4 C1GALT1 CEBPZ SERINC1 FGD4 PSPC1 NDFIP2 SIK2 ZNF254 PIK3C2G KCTD16 CSNK1A1 MANEA ZC3H14 SOX5 TOX RNF6 ARSJ EDIL3 PRKAA2 CACNB2 FYB2 ARL6 TBCEL EPB41L3 MAF MEIS2 FOXD1 CAAP1 IMPA1 RC3H2 MNS1 PPP1R1C CHORDC1 BOD1L1 SRSF11 NKX6-1 PELO ACTR8 BICD1 GLIPR1L1 MEPE DSG3 ABI3BP ZNF207 DCAF13 PSMD6 FBXO8 GIN1 NREP C3orf38 TPD52 PSMA3 MYCBP2 ALPK3 TMX1 PGGT1B POLR3C ZBTB6 WASF3 ASB4 LRATD1 AKT3 EPSTI1 ACSL6 FSIP1 ANKMY2 KCTD8 CGRRF1 ST13 HSPA4L SSBP2 GYG1 PLAA RNF180 MEP1B RFX3 ELP4 CYP4V2 FOXP1 WLS HECW2 BORCS5 PCNX4 CYP39A1 LIMCH1 FUBP1 ATXN7 UBA3 FBXL3 PPP2R5C DACH1 MYO9A DCTN6 NOL4 SPAG16 RASA1 DCUN1D5 RIMS2 ETS1 PDZD8 ATF7 ASXL3 NECTIN3 FMN1 CNGA3 TTC8 RASSF6 FBXO7 PCDH17 MLIP BMP5 QTMAN KLHL1 OR8G1 PPP1R9A NIPSNAP3A EML5 TEX30 SFPQ SLC25A46 CDC37L1 KL FBXW7 ARRDC4 VPS37A TMF1 RAPGEF2 TTC39B PPIP5K2 CPE IL20RA ACAT1 INTS12 SLC25A27 RNF115 CRMP1 SMPDL3A TPH2 FGF14 ISL1 BTC HDAC9
